Gene lists read by software from the paper's tables and supplementary files (Rummagene). Names were converted to human gene symbols, whatever the organism studied; row order is not kept.

Genes (17): CAT CSF2 GAPDH GSR GSTA1 GSTA3 HMOX1 IL4 IL6 KEAP1 NQO1 PRDX2 SOD1 SOD2 TGFB1 TNF VEGFA
Column: mmc1.docx-0-Gene_ID

Genes (14): CAT COL1A1 GAPDH GSR GSTA1 HMOX1 IGF1 IGF2 KRT1 NQO1 PRDX2 SOD1 SOD2 SOD3
Column: mmc1.docx-1-Gene_ID

Paper: PMC12869232
